Gene lists read by software from the paper's tables and supplementary files (Rummagene). Names were converted to human gene symbols, whatever the organism studied; row order is not kept.

Genes (15): AURKA, AURKB, BUB1, CCNB1, CCND1, CCNE1, CDK2, CETN3, E2F1, ESCO2, MCM2, MCM6, MKI67, MYBL2, PLK1
Column: DataSheet_2.xlsx-Gene_list_of_signatures-Gene_list_of_signatures_for_GSVA_in_bulk_RNA-seq_dataset_of_the_TCGA_LUAD_cohort

Genes (15): ACOT7, ADM, ALDOA, CDKN3, ENO1, LDHA, MIF, MRPS17, NDRG1, P4HA1, PGAM1, SLC2A1, TPI1, TUBB6, VEGFA
Column: DataSheet_2.xlsx-Gene_list_of_signatures-Unnamed_1

Genes (200): ABCB6, ADORA2B, AGL, AGRN, AK3, AK4, AKR1A1, ALDH7A1, ALDH9A1, ALDOA, ALDOB, ALG1, ANG, ANGPTL4, ANKZF1, ARPP19, ARTN, AURKA, B3GALT6, B3GAT1, B3GAT3, B3GNT3, B4GALT1, B4GALT2, B4GALT4, B4GALT7, BIK, BPNT1, CACNA1H, CAPN5, CASP6, CD44, CDK1, CENPA, CHPF, CHPF2, CHST1, CHST12, CHST2, CHST4, CHST6, CITED2, CLDN3, CLDN9, CLN6, COG2, COL5A1, COPB2, CTH, CXCR4, CYB5A, DCN, DDIT4, DEPDC1, DLD, DPYSL4, DSC2, ECD, EFNA3, EGFR, EGLN3, ELF3, ENO1, ENO2, ERO1A, EXT1, EXT2, FAM162A, FBP2, FKBP4, FUT8, G6PD, GAL3ST1, GALE, GALK1, GALK2, GAPDHS, GCLC, GFPT1, GFUS, GLCE, GLRX, GMPPA, GMPPB, GNE, GNPDA1, GOT1, GOT2, GPC1, GPC3, GPC4, GPR87, GUSB, GYS1, GYS2, HAX1, HDLBP, HK2, HMMR, HOMER1, HS2ST1, HS6ST2, HSPA5, IDH1, IDUA, IER3, IGFBP3, IL13RA1, IRS2, ISG20, KDELR3, KIF20A, KIF2A, LCT, LDHA, LDHC, LHPP, LHX9, MDH1, MDH2, ME1, ME2, MED24, MERTK, MET, MIF, MIOX, MPI, MXI1, NANP, NASP, NDST3, NDUFV3, NOL3, NSDHL, NT5E, P4HA1, P4HA2, PAM, PAXIP1, PC, PDK3, PFKFB1, PFKP, PGAM1, PGAM2, PGK1, PGLS, PGM2, PHKA2, PKM, PKP2, PLOD1, PLOD2, PMM2, POLR3K, PPFIA4, PPIA, PPP2CB, PRPS1, PSMC4, PYGB, PYGL, QSOX1, RARS1, RBCK1, RPE, RRAGD, SAP30, SDC1, SDC2, SDC3, SDHC, SLC16A3, SLC25A10, SLC25A13, SLC35A3, SLC37A4, SOD1, SOX9, SPAG4, SRD5A3, STC1, STC2, STMN1, TALDO1, TFF3, TGFA, TGFBI, TKTL1, TPBG, TPI1, TPST1, TXN, UGP2, VCAN, VEGFA, VLDLR, XYLT2, ZNF292
Column: DataSheet_2.xlsx-Gene_list_of_signatures-Unnamed_2

Genes (6): SLC16A1, SLC16A3, SLC16A7, SLC16A8, SLC5A12, SLC5A8
Column: DataSheet_2.xlsx-Gene_list_of_signatures-Unnamed_3

Genes (11): COL10A1, COL11A1, COL1A1, COL1A2, COL3A1, COL4A1, COL5A1, COL5A2, FN1, LOX, PLOD2
Column: DataSheet_2.xlsx-Gene_list_of_signatures-Unnamed_4

Genes (12): ADAMTS4, ADAMTS5, CA9, LOX, MMP1, MMP11, MMP12, MMP2, MMP3, MMP7, MMP9, PLOD2
Column: DataSheet_2.xlsx-Gene_list_of_signatures-Unnamed_5

Genes (7): CDH2, SNAI1, SNAI2, TWIST1, TWIST2, ZEB1, ZEB2
Column: DataSheet_2.xlsx-Gene_list_of_signatures-Unnamed_6

Genes (200): ABI3BP, ACTA2, ADAM12, ANPEP, APLP1, AREG, BASP1, BDNF, BGN, BMP1, CADM1, CALD1, CALU, CAP2, CAPG, CCN1, CCN2, CD44, CD59, CDH11, CDH2, CDH6, COL11A1, COL12A1, COL16A1, COL1A1, COL1A2, COL3A1, COL4A1, COL4A2, COL5A1, COL5A2, COL5A3, COL6A2, COL6A3, COL7A1, COL8A2, COLGALT1, COMP, COPA, CRLF1, CTHRC1, CXCL1, CXCL12, CXCL6, CXCL8, DAB2, DCN, DKK1, DPYSL3, DST, ECM1, ECM2, EDIL3, EFEMP2, ELN, EMP3, ENO2, FAP, FAS, FBLN1, FBLN2, FBLN5, FBN1, FBN2, FERMT2, FGF2, FLNA, FMOD, FN1, FOXC2, FSTL1, FSTL3, FUCA1, FZD8, GADD45A, GADD45B, GAS1, GEM, GJA1, GLIPR1, GPC1, GPX7, GREM1, HTRA1, ID2, IGFBP2, IGFBP3, IGFBP4, IL15, IL32, IL6, INHBA, ITGA2, ITGA5, ITGAV, ITGB1, ITGB3, ITGB5, JUN, LAMA1, LAMA2, LAMA3, LAMC1, LAMC2, LGALS1, LOX, LOXL1, LOXL2, LRP1, LRRC15, LUM, MAGEE1, MATN2, MATN3, MCM7, MEST, MFAP5, MGP, MMP1, MMP14, MMP2, MMP3, MSX1, MXRA5, MYL9, MYLK, NID2, NNMT, NOTCH2, NT5E, NTM, OXTR, P3H1, PCOLCE, PCOLCE2, PDGFRB, PDLIM4, PFN2, PLAUR, PLOD1, PLOD2, PLOD3, PMEPA1, PMP22, POSTN, PPIB, PRRX1, PRSS2, PTHLH, PTX3, PVR, QSOX1, RGS4, RHOB, SAT1, SCG2, SDC1, SDC4, SERPINE1, SERPINE2, SERPINH1, SFRP1, SFRP4, SGCB, SGCD, SGCG, SLC6A8, SLIT2, SLIT3, SNAI2, SNTB1, SPARC, SPOCK1, SPP1, TAGLN, TFPI2, TGFB1, TGFBI, TGFBR3, TGM2, THBS1, THBS2, THY1, TIMP1, TIMP3, TNC, TNFAIP3, TNFRSF11B, TNFRSF12A, TPM1, TPM2, TPM4, VCAM1, VCAN, VEGFA, VEGFC, VIM, WIPF1, WNT5A
Column: DataSheet_2.xlsx-Gene_list_of_signatures-Unnamed_7

Genes (7): CTLA4, ENTPD1, HAVCR2, LAG3, LAYN, PDCD1, TIGIT
Column: DataSheet_2.xlsx-Gene_list_of_signatures-Unnamed_8

Genes (7): GNLY, GZMA, GZMB, GZMK, IFNG, NKG7, PRF1
Column: DataSheet_2.xlsx-Gene_list_of_signatures-Unnamed_9

Genes (9): CD200, CD274, EBI3, IDO1, IL4I1, PDCD1LG2, SOCS1, SOCS2, SOCS3
Column: DataSheet_2.xlsx-Gene_list_of_signatures-Unnamed_10

Genes (185): ACE, ACTR10, ACTR1A, ACTR1B, AP1B1, AP1G1, AP1M1, AP1M2, AP1S1, AP1S2, AP1S3, AP2A1, AP2A2, AP2B1, AP2M1, AP2S1, ARF1, B2M, BCAP31, CALR, CANX, CAPZA1, CAPZA2, CAPZA3, CAPZB, CD207, CD209, CD36, CD74, CENPE, CHUK, CLEC4A, CLEC4M, CLTA, CLTC, CTSD, CTSE, CTSF, CTSL, CTSS, CTSV, CYBA, CYBB, DCTN1, DCTN2, DCTN3, DCTN4, DCTN5, DCTN6, DNM2, DYNC1H1, DYNC1I1, DYNC1I2, DYNC1LI1, DYNC1LI2, DYNLL1, DYNLL2, ERAP1, ERAP2, FCER1G, FCGR1A, FCGR2B, HFE, HLA-A, HLA-B, HLA-C, HLA-DMA, HLA-DMB, HLA-DOA, HLA-DOB, HLA-DPA1, HLA-DPB1, HLA-DQA1, HLA-DQA2, HLA-DQB1, HLA-DQB2, HLA-DRA, HLA-DRB1, HLA-DRB3, HLA-DRB4, HLA-DRB5, HLA-E, HLA-F, HLA-G, IFI30, IKBKB, IKBKG, ITGAV, ITGB5, KIF11, KIF15, KIF18A, KIF22, KIF26A, KIF2A, KIF2B, KIF2C, KIF3A, KIF3B, KIF3C, KIF4A, KIF4B, KIF5A, KIFAP3, KLC1, KLC2, LAG3, LGMN, LNPEP, MARCHF1, MR1, NCF1, NCF2, NCF4, OSBPL1A, PDIA3, PSMA1, PSMA2, PSMA3, PSMA4, PSMA5, PSMA6, PSMA7, PSMA8, PSMB1, PSMB10, PSMB11, PSMB2, PSMB3, PSMB4, PSMB5, PSMB6, PSMB7, PSMB8, PSMB9, PSMC1, PSMC2, PSMC3, PSMC4, PSMC5, PSMC6, PSMD1, PSMD10, PSMD11, PSMD12, PSMD13, PSMD14, PSMD2, PSMD3, PSMD4, PSMD5, PSMD6, PSMD7, PSMD8, PSMD9, PSME1, PSME2, PSME3, PSME4, PSMF1, PYCARD, RAB7A, RACGAP1, RILP, SAR1B, SEC13, SEC22B, SEC23A, SEC24A, SEC24B, SEC24C, SEC24D, SEC31A, SH3GL2, SLC11A1, SNAP23, SPTBN2, TAP1, TAP2, TAPBP, TAPBPL, TRAF6, TREM2, VAMP3, VAMP8
Column: DataSheet_2.xlsx-Gene_list_of_signatures-Unnamed_11

Genes (8): CCL2, CCL7, CCL8, CCR2, CSF1, CSF1R, XCL1, XCR1
Column: DataSheet_2.xlsx-Gene_list_of_signatures-Unnamed_12

Genes (32): ACP5, BATF, CALM3, CCR8, CD27, CD70, CSF1, CSF2RB, CTLA4, CTSC, DPYSL2, ERI1, FCRL3, FOXP3, GLRX, ICOS, IKZF2, IL1R2, IL2RA, IL2RB, MAGEH1, NCF4, PTPN22, PTTG1, RGS1, STAT3, TFRC, TIGIT, TNFRSF18, TNFRSF4, TNFRSF9, VDR
Column: DataSheet_2.xlsx-Gene_list_of_signatures-Unnamed_13

Genes (76): ACP5, ADGRG1, AFAP1L2, AKAP5, BST2, CCL3, CCND2, CD27, CD2BP2, CD38, CD63, CHST12, CREM, CSF1, CTLA4, CTSD, CXCL13, CXCR6, DUSP4, ENTPD1, FKBP1A, FUT8, GALM, GZMB, HAVCR2, HLA-DMA, HLA-DRA, HMGN3, ICOS, ID3, IFI35, IFNG, IGFLR1, IL2RB, ITGAE, ITM2A, LAG3, LAYN, LYST, MS4A6A, MTHFD1, MTHFD2, MYO1E, MYO7A, NAB1, NDFIP2, PARK7, PDCD1, PHLDA1, PKM, PRDM1, PRDX5, PRF1, PRKAR1A, RAB27A, RALGDS, RGS1, RGS2, SARDH, SIRPG, SNAP47, SNX9, STAT3, SYNGR2, TIGIT, TNFRSF1B, TNFRSF9, TOX, TPI1, TRAFD1, UBE2F, VAPA, VCAM1, WARS1, WHRN, YARS1
Column: DataSheet_2.xlsx-Gene_list_of_signatures-Unnamed_14

Genes (134): AIRE, ANAPC1, ANAPC10, ANAPC11, ANAPC13, ANAPC2, ANAPC4, ANAPC5, ANAPC7, BIRC2, BIRC3, BIRC6, BRCA1, BTRC, CBL, CBLB, CBLC, CDC16, CDC20, CDC23, CDC26, CDC27, CDC34, COP1, CUL1, CUL2, CUL3, CUL4A, CUL4B, CUL5, CUL7, DDB1, DDB2, DET1, ELOB, ELOC, ERCC8, FANCL, FBXO2, FBXO4, FBXW11, FBXW7, FBXW8, FZR1, HERC1, HERC2, HERC3, HERC4, HUWE1, ITCH, KEAP1, KLHL13, KLHL9, MAP3K1, MDM2, MGRN1, MID1, NEDD4, NEDD4L, NHLRC1, PIAS1, PIAS2, PIAS3, PIAS4, PML, PPIL2, PRKN, PRPF19, RBX1, RCHY1, RHOBTB2, RNF7, SAE1, SIAH1, SKP1, SKP2, SMURF1, SMURF2, SOCS1, SOCS3, STUB1, SYVN1, TRAF6, TRIM32, TRIM37, TRIP12, UBA1, UBA2, UBA3, UBA6, UBA7, UBE2A, UBE2B, UBE2C, UBE2D1, UBE2D2, UBE2D3, UBE2D4, UBE2E1, UBE2E2, UBE2E3, UBE2F, UBE2G1, UBE2G2, UBE2H, UBE2I, UBE2J1, UBE2J2, UBE2K, UBE2L3, UBE2L6, UBE2M, UBE2N, UBE2NL, UBE2O, UBE2Q1, UBE2Q2, UBE2QL1, UBE2R2, UBE2S, UBE2U, UBE2W, UBE2Z, UBE3A, UBE3B, UBE3C, UBE4A, UBE4B, UBOX5, UBR5, VHL, WWP1, WWP2, XIAP
Column: DataSheet_2.xlsx-Gene_list_of_signatures-Unnamed_15

Genes (20): ALDH1L1, ALDH1L2, AMT, ATIC, DHFR, DHFR2, FTCD, GART, MTFMT, MTHFD1, MTHFD1L, MTHFD2, MTHFD2L, MTHFR, MTHFS, MTR, SHMT1, SHMT2, ST20-MTHFS, TYMS
Column: DataSheet_2.xlsx-Gene_list_of_signatures-Unnamed_16

Genes (31): AKR1B1, AKR1B10, B4GALT1, B4GALT2, G6PC1, G6PC2, G6PC3, GAA, GALE, GALK1, GALM, GALT, GANC, GCK, GLA, GLB1, HK1, HK2, HK3, HKDC1, LALBA, LCT, MGAM, MGAM2, PFKL, PFKM, PFKP, PGM1, PGM2, SI, UGP2
Column: DataSheet_2.xlsx-Gene_list_of_signatures-Unnamed_17

Genes (101): AK9, CAD, CANT1, CDA, CMPK1, CMPK2, CTPS1, CTPS2, DCK, DCTD, DCTPP1, DHODH, DPYD, DPYS, DTYMK, DUT, ENPP1, ENPP3, ENTPD1, ENTPD3, ENTPD4, ENTPD5, ENTPD6, ENTPD8, NME1, NME1-NME2, NME2, NME3, NME4, NME6, NME7, NT5C, NT5C1A, NT5C1B, NT5C1B-RDH14, NT5C2, NT5C3A, NT5C3B, NT5E, NT5M, NUDT2, PNP, PNPT1, POLA1, POLA2, POLD1, POLD2, POLD3, POLD4, POLE, POLE2, POLE3, POLE4, POLR1A, POLR1B, POLR1C, POLR1D, POLR1E, POLR1F, POLR1H, POLR2A, POLR2B, POLR2C, POLR2D, POLR2E, POLR2F, POLR2G, POLR2H, POLR2I, POLR2J, POLR2J2, POLR2J3, POLR2K, POLR2L, POLR3A, POLR3B, POLR3C, POLR3D, POLR3E, POLR3F, POLR3G, POLR3GL, POLR3H, POLR3K, PRIM1, PRIM2, RRM1, RRM2, RRM2B, TK1, TK2, TYMP, TYMS, UCK1, UCK2, UCKL1, UMPS, UPB1, UPP1, UPP2, UPRT
Column: DataSheet_2.xlsx-Gene_list_of_signatures-Unnamed_18

Genes (476): ABCA8, ABCC6, ABHD14A, ABHD14B, ABO, ABTB1, ACAA1, ACCS, ACOXL, ACSL5, ACSM3, ACSS1, ADAMTS8, ADAMTSL2, ADGRD1, ADGRF5, ADH1B, AFF3, AGR3, AHCYL2, AK8, AKAP1, AKAP13, ALDH2, ALDH3A2, ANGPT1, AOC1, AP3S2, APBB1, AQP3, AQP5, AQP7, ARFGEF3, ARHGAP44, ARHGEF2, ARSD, ATOH8, ATP1B1, ATP9A, B3GNT9, B9D1, BDH2, BEX4, BFAR, BICDL2, BICRAL, BMP5, BORCS6, BORCS7, BTBD9, BTD, BTG2, BTNL9, C13orf46, C16orf89, C1QTNF7, C1orf116, C1orf21, C1orf210, C4A, C6orf47, C9orf152, CABCOCO1, CABLES1, CACFD1, CACNA2D2, CADPS2, CALCOCO1, CALCOCO2, CAMKK1, CAMSAP3, CAMTA2, CASZ1, CBX7, CCDC102A, CCDC12, CCDC146, CCDC61, CCDC92, CCND3, CCPG1, CD302, CD81, CDHR3, CDK10, CDKN1C, CDKN2AIP, CFAP221, CFAP57, CGNL1, CHADL, CHD3, CHST10, CIMAP3, CIRBP, CIT, CLDN2, CLDN23, CLEC3B, CLIC5, CNNM3, CNTROB, COX16, CPAMD8, CPQ, CREB3L1, CREBRF, CROCC, CRY2, CRYM, CST3, CSTPP1, CTDSP1, CXCL16, CXXC4, CYB5D2, CYB5R3, CYFIP2, CYP4B1, DAPK2, DCP1B, DDR1, DDRGK1, DELE1, DES, DGLUCY, DHRS7B, DLC1, DMTN, DNAJC4, DNALI1, DOCK1, DOK4, DPYSL2, DRAM1, DUOX1, DUOXA1, DYNC2LI1, EBF4, ECHDC2, ECRG4, EFCAB14, EFCC1, ELN, EMP2, ENC1, ENKD1, ENTREP1, EPB41L1, EPHX2, ERN2, ERP27, ESYT3, ETV4, FAAH, FAM117A, FAM167A, FAM174B, FAM3B, FANK1, FBXO25, FBXW4, FCSK, FGFR2, FHIP1B, FMO2, FMO5, FOLR1, FOS, FOXA2, FOXP4, FRAT1, FRS3, FRY, FYCO1, GAL3ST1, GALNT18, GATA6, GEMIN8, GGT6, GJB1, GLOD5, GMPR, GNG7, GPD1L, GPR160, GPRC5C, GPSM3, GTPBP6, HADH, HAGH, HDAC11, HHAT, HIBCH, HID1, HNF1B, HSD17B4, IDUA, IFNLR1, IFT140, IFT172, IFT38, IL17RE, IL6R, ILDR1, INAFM2, INMT, INPP5A, INPP5K, ITGA8, ITGA9, JADE1, KAT8, KBTBD11, KCND3, KCNQ1, KIAA0319L, KIF12, KIF13B, KIF1C, KLC4, KLF15, KLF2, LAMB2, LARGE1, LDB1, LDHD, LDLRAP1, LGR6, LIAT1, LIMD1, LMF1, LNX2, LRIG1, LRRC31, LRRC75B, LTBP2, MAGI1, MALL, MAMDC2, MAML3, MAOA, MAOB, MAP6, MARF1, MECOM, MED11, MED9, MFAP4, MGP, MIEF2, MIMS2, MLPH, MOAP1, MOB2, MOCS1, MPHOSPH8, MS4A8, MSRA, MTARC2, MTMR10, MTURN, MTUS1, MUC1, MYH11, MYO1D, MYO5C, NAA60, NAPSA, NATD1, NBEA, NCALD, NEDD4L, NEDD9, NFIX, NKX2-1, NME5, NOP53, NPDC1, NR3C2, OFD1, OPHN1, ORMDL3, OTULINL, PABIR1, PALM3, PAQR8, PARD3B, PARM1, PBXIP1, PDE4D, PDK2, PDZD2, PEBP1, PER1, PEX11A, PEX11B, PGBD2, PHYHD1, PIP5K1B, PLA2G10, PLAC9, PLEKHA6, PLEKHH2, PLLP, PLXNA2, PMF1, PMM1, POLR3GL, PPDPF, PPFIBP2, PPIL6, PPP1R13B, PPP1R1B, PRDM16, PRKAB1, PRKCD, PRR15L, PRRT1B, PRSS16, PRSS8, PRX, PTCH1, PTPN21, PXMP4, PYROXD2, RAB17, RAB36, RAB40C, RAB4A, RABEP2, RABGAP1L, RAI2, RALGAPA2, RALGPS1, RAP1GAP, RASSF7, RBBP8NL, RBPMS, REPS2, RFTN1, RGMA, RHOBTB2, RILP, RNF145, RNF167, RNF180, ROGDI, RPAIN, RTL5, SACK1E, SARAF, SAYSD1, SCARA3, SCN4B, SCN7A, SCP2, SCTR, SEC14L6, SELENBP1, SEMA4A, SERGEF, SERTAD4, SETD4, SFTA2, SFTPB, SFTPD, SGCA, SGF29, SGSM2, SH3RF1, SHE, SHH, SHROOM3, SHROOM4, SIRT3, SLC15A2, SLC22A3, SLC22A31, SLC25A27, SLC25A4, SLC27A1, SLC27A3, SLC41A1, SLC44A3, SLC44A4, SMAD6, SMARCD3, SMPDL3B, SNED1, SNTN, SNX1, SNX30, SORBS2, SOX13, SPACA9, SPAG7, SPATA13, SPATA18, SPATA6, SPRY1, SRSF5, ST6GALNAC4, ST7, STING1, STK33, STX19, SUSD2, SYTL1, TAPT1, TBX2, TBX4, TCEA3, TCEAL8, TCF7L2, TDRD10, TDRD3, TEF, TFEB, TGFBR3, THRA, TMC4, TMEM115, TMEM125, TMEM163, TMEM220, TMEM63A, TMEM8B, TMEM98, TMPRSS2, TMT1A, TNFSF13, TNFSF15, TNRC6C, TNS1, TNS2, TOB1, TOM1L2, TP53I11, TPPP, TRAPPC1, TRIM13, TRIM68, TSPAN3, TSTD1, TTC19, TXNRD2, UBL3, UBTD1, UBXN10, USP27X, VAMP2, VIPR1, VPS36, VPS39, VSIG2, VWA2, WFDC2, XPC, YPEL3, ZBED3, ZBTB16, ZBTB22, ZBTB4, ZDHHC1, ZDHHC2, ZFP3, ZMYND12, ZMYND15, ZNF219, ZNF33B, ZNF362, ZNF444, ZNF704, ZNF888, ZSWIM7
Column: DataSheet_2.xlsx-DEGs-down-Unnamed_0

Genes (845): ABCA1, ABHD5, ACKR3, ACOT7, ACTR3, ADAM17, ADAMDEC1, ADAP2, ADGRF4, ADGRG3, ADM, AGFG1, AGPS, AIF1, AIG1, AIM2, AIMP2, AKR1B1, ALDH1L2, ALDOA, ALYREF, AMD1, AMFR, ANGPTL4, ANLN, AP2M1, AP2S1, AP3S1, AREG, ARHGAP11A, ARL6IP6, ARMC1, ARPC2, ASF1B, ASPH, ASPM, ATAD2, ATG3, ATG7, ATP13A3, ATP1B3, ATP2B1, ATP5F1B, ATP5PD, ATP8B3, AUNIP, AURKA, AVL9, AZIN1, B3GNT5, B4GALT1, BACH1, BATF2, BATF3, BCAS2, BCL2A1, BCL2L12, BCL2L13, BIRC3, BIRC5, BMAL2, BOLA3, BORA, BRCA1, BRI3BP, BRIX1, BUB1, BUB1B, BUB3, BZW1, C17orf58, C1QA, C1QB, C1QC, C1QTNF6, C3AR1, C6orf120, C9orf40, CALHM6, CALU, CAMK2N2, CAPZA1, CARHSP1, CASP4, CCDC137, CCDC71L, CCDC90B, CCL11, CCL13, CCL26, CCL4, CCL4L2, CCL7, CCL8, CCM2, CCNA2, CCNB1, CCNF, CCNP, CCNT1, CCNYL1, CCSAP, CCT4, CCT5, CCT6A, CD109, CD14, CD163, CD163L1, CD274, CD300A, CD72, CD86, CDA, CDC20, CDC25C, CDC27, CDC34, CDC45, CDC6, CDC7, CDCA2, CDCA3, CDCA5, CDCA8, CDH3, CDK1, CDK2, CDK5R1, CDT1, CENPA, CENPE, CENPF, CENPH, CENPI, CENPK, CENPL, CENPM, CENPN, CENPO, CENPQ, CENPU, CENPW, CEP55, CGAS, CHAC2, CHAF1A, CHCHD2, CHEK1, CHORDC1, CHST11, CIP2A, CKAP2, CKAP2L, CKS1B, CLDND1, CLEC4E, CLEC7A, CLMB, CLSPN, CNBP, CNOT9, COA4, COASY, COLGALT1, CORO1C, COXFA4L3, CP, CPD, CPSF3, CPT1C, CRLF3, CRYBG1, CSF2, CST6, CSTA, CTSB, CTSC, CTSL, CUL2, CYBB, CYCS, CYP24A1, CYP27B1, CYREN, CYRIB, CYTH4, DARS1, DBF4, DCAF13, DCBLD2, DCLRE1B, DCUN1D1, DCUN1D5, DDIAS, DDIT4, DDX18, DDX21, DDX39A, DDX56, DEPDC1, DEPDC1B, DERA, DERL1, DLAT, DLGAP5, DNAAF5, DNAJB6, DNAJC9, DONSON, DRG1, DSC2, DSCC1, DSE, DSG2, DSN1, DTL, DTYMK, E2F2, ECT2, EED, EEF1AKMT4, EFNA3, EFTUD2, EGFR, EIF3B, EIF4A3, EIF4EBP1, EIPR1, ELOVL3, ELOVL6, EME1, ENO1, ENO2, ENTPD7, EPOP, ERCC6L, EREG, ERGIC2, ERLIN1, ERO1A, ERRFI1, ESPL1, ESYT1, EXO1, EZH2, F13A1, FAAP24, FAM111B, FAM220A, FANCD2, FANCI, FASTKD4, FBXO32, FBXO45, FBXO5, FCER1G, FCGR1A, FCGR2A, FCGR2B, FCGR2C, FCGR3A, FEN1, FERRY3, FGFBP1, FHOD3, FIGNL1, FIRRM, FKBP4, FNDC3B, FOXM1, FOXN2, FPR1, FPR2, FPR3, FRMD5, FSCN1, FUCA2, FYB1, FYTTD1, GADD45A, GAL3ST4, GALK1, GAPDH, GARS1, GART, GBE1, GBP1, GBP5, GCH1, GGH, GINS1, GINS3, GINS4, GJB2, GLA, GLI3, GMPS, GNA12, GNA13, GNA15, GNAI3, GNB4, GNLY, GOLGA7, GOLT1B, GPN1, GPN3, GPR157, GPR176, GPR180, GPR34, GPR84, GPRIN1, GRB10, GRB2, GSTCD, GTF2E1, GTF3C3, GTPBP4, GTSE1, GYG1, GZMB, H2AX, H2AZ1, HAT1, HAUS6, HAVCR2, HCN2, HELLS, HES2, HES4, HGS, HHIPL2, HIF1A, HJURP, HLTF, HMBS, HMMR, HOMER1, HPRT1, HPS3, HSPA13, HSPA8, HSPD1, HYCC1, HYLS1, IFI16, IFI35, IGF2BP3, IGFBP3, IGSF21, IKBIP, IL15RA, IL1A, IL1RAP, IL20RB, IL2RA, IL36RN, IL4I1, INCENP, INTS13, IPMK, IQGAP3, ITGA3, ITGAV, ITGB1, ITGB1BP1, JMJD6, JPT1, KCMF1, KCTD5, KIF11, KIF14, KIF15, KIF18A, KIF18B, KIF20A, KIF20B, KIF23, KIF2C, KIF3C, KIF4A, KISS1R, KLHL5, KNL1, KNSTRN, KNTC1, KPNA1, KPNA2, KYNU, LAIR1, LAMB3, LAPTM5, LARP4, LDHA, LHFPL2, LILRB1, LILRB2, LILRB4, LMNB2, LOXL2, LRIF1, LRP12, LRRC25, LRRC42, LRRC59, LSM1, LSM12, LSM5, LTBR, LYAR, LYN, LYPD3, LYPLA1, M6PR, MAD2L1, MAFB, MAGOHB, MAIP1, MAN2A1, MAP2K1, MAPK6, MARCHF1, MASTL, MBD4, MBOAT2, MCM10, MCM2, MCM4, MCM5, MCM6, MCUB, MEIOB, MELK, MELTF, METTL21A, METTL2A, MFSD12, MICB, MILR1, MIMS1, MKI67, MMD, MMP12, MOB1A, MOCOS, MPZL3, MRPL15, MRPL3, MRPL32, MRPL33, MRPL37, MRPL51, MRPL58, MRPS16, MRPS35, MRPS7, MS4A6A, MSANTD3, MT1X, MT2A, MTFR1, MTFR2, MTHFD1L, MTHFD2, MTMR2, MTPN, MXD1, MXRA7, MYBL1, MYBL2, MYC, MYO19, MYO5A, MZT1, NAA15, NAA25, NAA50, NABP1, NABP2, NAMPT, NAT9, NBN, NCAPD2, NCAPD3, NCAPG, NCAPG2, NCAPH, NCK1, NDC1, NDC80, NDRG1, NEK2, NEMP1, NETO2, NFIL3, NFXL1, NIF3L1, NMD3, NME1, NOCT, NOL11, NOP10, NPEPPS, NPLOC4, NRAS, NRBP1, NRIP1, NT5C3A, NTAN1, NUDCD1, NUDT1, NUF2, NUP205, NUP37, NUP85, OAS1, OLA1, ORC1, ORC6, ORMDL2, OSGIN2, OSTM1, OTUD6B, P3H4, P4HA1, PACC1, PAFAH1B2, PAICS, PAK2, PANX1, PAQR3, PARPBP, PCLAF, PDCD1, PDCD1LG2, PDK1, PDSS1, PERP, PFKFB3, PFKFB4, PFKP, PFN2, PGAM1, PGAM5, PGK1, PGM1, PGM2, PHB1, PHLDB2, PHTF2, PICALM, PIP4K2A, PITX1, PKIB, PKM, PKMYT1, PLAAT1, PLIN2, PLIN3, PLK1, PLK4, PLOD2, PMAIP1, PNO1, PNP, POC1A, POLD2, POLE2, POLE3, POLR1F, POLR3G, POP1, POPDC3, POT1, PPAT, PPIA, PPM1G, PPP1CC, PPP2R1B, PRIM1, PRKDC, PRPF4, PRPF40A, PRR11, PRSS23, PSMA5, PSMC3IP, PSMD11, PSMD12, PSMD14, PSMD2, PSMD7, PSME3, PSPH, PSRC1, PTAFR, PTGES, PTPRN, PTRH2, PYCR1, PYGL, R3HDM1, RAB10, RAB31, RAB5C, RACGAP1, RAD23B, RAD51, RAD51AP1, RAD54L, RALA, RALB, RAN, RASAL2, RBL1, RCE1, RDX, RECQL, RECQL4, RFC4, RFC5, RFWD3, RGS20, RHBDF2, RHCG, RHOV, RIOX2, RIPK2, RNASE2, RND3, RNF149, RNF213, RNF26, RNF34, RPA3, RPE, RPF2, RPL39L, RPP25, RPS6KB1, RRM2, RSPO3, RSRC1, RTCA, S100A10, S100A16, S100A9, SACK1A, SACK1D, SAMSN1, SAPCD2, SASS6, SEC23A, SEC61G, SELENOI, SEMA4B, SENP5, SEPTIN7, SFXN1, SGO1, SGO2, SGTB, SH2D2A, SHCBP1, SIGLEC10, SKA1, SKA2, SKA3, SKAP2, SLAMF7, SLAMF8, SLC15A4, SLC16A1, SLC16A3, SLC25A15, SLC25A19, SLC2A1, SLC2A5, SLC30A6, SLC35G2, SLC36A4, SLC43A3, SLC7A5, SMC2, SMG8, SMNDC1, SNAI1, SNAPC1, SNX10, SNX3, SNX8, SOD2, SPAG4, SPAG5, SPATS2L, SPC24, SPC25, SPHK1, SPP1, SRD5A1, SRGN, SRP72, SRPRB, SRSF9, SSR3, ST3GAL4, STAB1, STARD3NL, STAT1, STC2, STEAP1, STIL, STIP1, STK17A, STOML2, STRAP, SULT2B1, SUMO2, SUV39H2, SYT12, TACO1, TAF13, TAP1, TAP2, TARS1, TBC1D23, TBL1XR1, TCP1, TDG, TEAD4, TEDC2, TEFM, TEX30, TFDP1, TFEC, TFG, TFRC, TGFA, TGM2, THOP1, TIMM23, TIMM8B, TIMMDC1, TIPARP, TIPIN, TK1, TLR1, TMEM156, TMEM200B, TMEM237, TMEM38B, TMEM45A, TMEM79, TMPRSS11D, TMPRSS11E, TMTC3, TMX2, TNFAIP6, TNFSF13B, TNS3, TOMM70, TOP2A, TOPBP1, TPI1, TPM3, TPX2, TRAIP, TRIM47, TRIM65, TRIP13, TROAP, TRPS1, TSC22D2, TTF2, TTK, TTL, TUBA1B, TUBA1C, TUBA4A, TUBD1, TUBG1, TWF1, TXNRD1, TYMP, TYMS, UBA3, UBA6, UBAC1, UBE2C, UBE2D1, UBE2F, UBE2K, UBE2S, UBE2T, UBE2V2, UBE3C, UBE4A, UFD1, UHRF1, UPP1, USP5, UTP18, UTP6, VCF1, VDAC1, VDAC2, VDAC3, VEGFA, VMP1, VOPP1, VRK2, VWDE, WASHC4, WDR12, WDR3, WDR43, WDR53, WDR75, WDR76, WFDC10B, WSB2, WTAP, XDH, XPOT, XRCC2, YBX1, YKT6, YME1L1, YWHAG, YWHAQ, YWHAZ, ZC3H15, ZC3HAV1L, ZCCHC9, ZFAND2A, ZNF143, ZNF267, ZNF367, ZPR1, ZUP1, ZW10, ZWILCH, ZWINT
Column: DataSheet_2.xlsx-DEGs-up-Unnamed_0

Paper: PMC10949368
